Paper: PMC4221675
Source: Rummagene, which extracts columns of genes from supplementary tables. Genes are given as human symbols even where the study used another organism, and not in the table's order.

Column: 12864_2014_6624_MOESM2_ESM.doc-0-Target_genes
Caption: only 54 homologous genes lacked detectable expression levels in the EPC transcriptome (Additional file **2**)  Additional file 2: Table S1.: Primers used for RT-qPCR verification of DEG data. Table S3. List of the homologous genes involved in viral susceptibility that lacked detectable expression levels in the EPC transcriptome. Table S4. List of the differentially expressed genes in SVCV-infected EPC cells which were both identified by MALDI-TOF/TOF and mRNA-sequencing. (DOC 113 KB)
Genes (6): CASP8, JUN, MYD88, UQCRFS1, TBP, SERPINH1

Column: 12864_2014_6624_MOESM2_ESM.doc-1-Symbol
Genes (58): CHST1, TNFSF11, CD86, RIMS4, AGFG2, MICB, ICAM1, HLA-C, SEPTIN5, TNFSF14, HLA-DOA, CNP, KLHL1, H4C16, KIF17, MT1X, APOE, CTSE, CFHR5, CD14, SCGB2A1, H3-3A, ALB, SP110, UBD, MT2A, ILF3, ANKRD30A, MBL2, HLA-DRA, CYCS, TRIM55, CD58, PCSK6, CAT, CXCR4, CD4, PLA2G2F, UBB, BCAP31, DDX3X, PRKCH, CD2, EGF, HLA-A, CD44, HNRNPA1, ZAP70, RAB10, ALPP, SPN, PLA2G2D, RELA, ANAPC2, SDC1, RGPD8, PTMA, IL1A

Column: 12864_2014_6624_MOESM2_ESM.doc-2-Symbol
Genes (6): HMGCS1, PGD, CNN2, ACTN1, ACTB, HSPA8

Column: 12864_2014_Article_6624.nxml--Abbr
Caption: in oxidative stress were regulated, including 11 down-regulated genes and 8 up-regulated genes (Table **3**)  List of the differentially expressed genes (DEGs) involved in the pathophysiology of the EPC response to SVCV infection(3 h, Log2)Oxidative stress in SVCV infectionNDUFA12NDUFA1NDUFA11NDUFA7UQCRFS1ATPeVPLNDUFS5COX7BSOD1SESNCyb5aENC1OSGIN1UCP2HSP90C/EBP betaGADD45AGADD45BJun-BApoptosis induced by SVCV infectionNFKBIANFKBIBCSRNP1CASP8TNFRSF1ABIRC2-3MYD88YWHAEGelsolinMdm2PDCD6DDIT3IRF7PIM1BBC3JUN-DTax1bp1PHLDA3BIRC5PAWRMcl1bSetRegulation of the cytoskeleton by SVCV infectionACTN1ACTN4ACTBARPC5TUBA8TUBB6TUBA4TUBA1TUBA2TUBBTUBAPFN21RRASGelsolin;RAC1CFLPFN2GSNBRICK1VCLFLNA;COTL1ITGA11Inhibition of the interferon systemIFNR1IRF2IRFBP2
Genes (47): YWHAE, TUBB, COX7B, IRF2, NFKBIB, TUBB6, RRAS, PIM1, IRF7, ACTN4, CSRNP1, GADD45B, TNFRSF1A, VCL, NDUFA11, ACTB, COTL1, NDUFA7, SOD1, RAC1, DNMBP, BIRC5, UQCRFS1, CASP8, NFKBIA, PFN2, PDCD6, ACTN1, DDIT3, ITGA11, ENC1, OSGIN1, MYD88, CFL1, GADD45A, TUBA4A, TUBA8, PAWR, NDUFA1, NDUFA12, TUBA4B, GSN, NDUFS5, PHLDA3, BBC3, UCP2, ARPC5
